Gene lists read by software from the paper's tables and supplementary files (Rummagene). Names were converted to human gene symbols, whatever the organism studied; row order is not kept.

Genes (8): DAB1 DCC DOK6 CCDC102B DPP6 FHIT SGCZ GOLGA6L6
Column: v1.xml-Table_3-Gene

Genes (26): EPCAM ABHD16B KRAS STK11 MSH2 ANGPT2 MUTYH MSH6 CCDC102B TP53 POLD1 ADAM11 TNKS PTEN SGCZ ARFRP1 BMPR1A BRAF PMS2 POLE SMAD4 APC APCDD1L MLH1 ATP6V1B2 ARHGEF10
Column: v1.xml-Table_4-Gene

Paper: PMC5716916
